Paper: PMC9575227 (part 1 of 2)
Gene lists read by software from the paper's tables and supplementary files (Rummagene). Names were converted to human gene symbols, whatever the organism studied; row order is not kept.

Column: 12969_2022_747_MOESM6_ESM.xlsx-CRMO_vs_Controls-Gene_Name
Caption: Supplementary Material 6
Genes (403): RELB, OTOP1, USF2, TUBGCP3, SKIC2, HPS3, MMP9, TRAPPC4, PRMT1, TSPAN5, CBX4, ABHD8, DDX46, TWF2, EPHB4, GNE, TMEM37, POU5F1, UBE2D4, TMEM127, CORO1A, S100A9, SLC15A3, MED22, ADAM20, PLCD3, DUSP2, MAN1B1, CFP, ELK4, ARMC5, TMEM225B, SETD1A, ALDH6A1, TMEM160, MAP3K11, TIGD6, HLA-DRB5, PES1, PLPPR2, ALKBH7, NAA35, TMUB1, PI3, IFFO1, B3GALT6, BARD1, TOLLIP, TROAP, TSPAN12, MFGE8, CNPY3, FXR2, AGPAT2, CLCN7, MYO19, CES2, SLC35A4, RFLNB, MGMT, SNRNP27, DBN1, SMAD2, PFKM, NOP14, METTL22, MRC2, PTGES2, INO80D, SLC36A1, HGS, SIRT6, DNAJC4, ZNF687, REST, KMT5C, HOMER3, RRAS, ACSF2, FAM110A, BMF, CDYL, PEX19, TRAF7, RELT, OPALIN, ZBTB45, CEACAM3, HBG2, GEN1, ZNF703, TBC1D10C, MIX23, S1PR4, ZNF524, TGM3, MTF1, ZC3H12A, FANCL, AGAP4, KANK2, ERF, GPSM3, TFDP3, RBM8A, CES1, PRY, GGA1, TTC7B, MT-ATP6, ARC, TRIM58, DYRK1B, UTY, CD300LB, E2F2, LRRC45, RPS4Y1, PRR5-ARHGAP8, MT-ND2, MAGOH, ACOX3, NSMF, WNT10B, SIGLEC9, KCTD11, XCL1, NCLN, ZNF888, IL2RG, NUDT1, DUSP21, POGK, MTCH1, OGFR, MRPL23, CBS, MYBPH, GBA1, PARD6A, ANAPC10, ABHD14B, NCR3, CACFD1, FGR, FASTK, ZBTB47, PIGX, RBP4, ARHGAP10, S100A12, TRADD, ANPEP, TRAM2, SIRPG, KDELR1, TMEM200B, TBKBP1, LOC102724560, ZCCHC24, TXN2, DNLZ, NHLRC1, TMEM187, TSC22D4, MTMR12, TAP1, EML3, ZNF69, PPP1R12C, SLC1A4, MPDU1, CLASRP, PRRC2A, GNAI2, NRBP1, FBRS, BCL9L, CIC, TREM1, HAND1, EIF3G, GSDMD, DCUN1D3, EGR1, ATP2C1, ERICH2, KIAA0930, USP9Y, MYO1G, PPT1, FDXR, ABTB1, MKI67, FBXL16, SLC46A3, SIRT7, DTX2, GPAA1, ZNF669, RPE, LYPLA2, NECTIN1, CWC15, GRK2, CTDNEP1, PDE4A, LPAR2, SCO1, HMG20B, SLC25A20, LOC100996696, CTRL, RAB1B, ABCA2, TMEM191B, SGTA, POLR2E, EIPR1, FAAP20, RAB5B, CDC42SE1, RNF166, HS1BP3, PTPRN, PLEKHM2, TMEM17, RPS4Y2, POLE4, RPS6KB2, TMEM129, BATF, LTBR, FRRS1, RPS6, ZNF738, SCAMP4, CIMAP1B, SP4, C6orf136, RAB11B, NUDT22, STX4, GPR107, SH2B2, PPM1F, BCL3, YDJC, SIN3B, GYPA, CRTAM, TRB, ELANE, SMS, EVA1B, NINJ1, PDLIM2, PNPLA4, GPR143, SH3BP2, ARHGEF39, CDK16, RNPEPL1, OSCAR, CRISP1, POLR2F, PTPN9, ZMYND12, AGTRAP, REPS1, AXIN1, ZFAND2A, ANKDD1A, TVP23C-CDRT4, ANO9, NR1H2, SERTAD1, ELOC, TKT, CHRDL2, SNAPC2, EXOSC8, INPPL1, SKA1, MAPK3, SVIP, CTU1, SLC66A2, SYNGR2, LIMD2, YIPF4, DGAT1, BCL7B, ABCC9, ANP32A, TSGA10IP, RNH1, TMEM205, NUTM1, CLIC1, KISS1R, SMIM3, TRIM44, EPHB3, TMBIM4, ASB4, MATK, GRAMD1A, PLAUR, CDY1, LTB4R, ARHGAP1, FIBP, RUNX2, MGAT4B, TNN, CAMTA2, ATG9A, COLGALT1, TMCO6, NAT14, GPSM2, IKBKG, IER2, FXYD5, MAD2L2, SECTM1, TAF4, SNX1, B3GNT8, MLF2, PGAP6, PEX16, MOB3C, NPL, HOXA2, APBB3, SLC16A5, HCFC1R1, RNASE2, DDX3Y, SETBP1, MT-ND1, CLMN, PURA, UFC1, TEPSIN, STK11IP, ANKRD9, SMPD1, EHD1, SFR1, NFKBIB, C11orf68, NEU1, CSNK1D, TBC1D8, CACNG8, NRM, SAP130, HELZ2, ZFY, LENG8, APH1A, CTSD, KLHL17, PANX2, IFNG, KLF16, BOP1, LYLDT1, KLRC2, SNRNP200, CHD9, CAMP, PLEKHO1, ZNF736, STAT5A, ARFGAP1, ARL6IP1, IGFBP2, ALDOC, ARSA, CCDC198, DPYSL2, HEMGN, LINGO3, SWI5, CHRDL1, DVL2, KIAA1143, FCN1, MED19, TP53I13, TYMP, MAP3K6, ARHGEF17, RETN, MYO1E, P2RY6, IER3, PPARGC1B, SLC25A11

Column: 12969_2022_747_MOESM6_ESM.xlsx-CRMO_vs_Other_PedRheum-Gene_Name
Caption: Supplementary Material 6
Genes (289): SYP, ARMC5, EIF3G, IL3RA, OR6T1, DGKZ, PHACTR3, TSPAN12, MED22, IKBIP, GPR135, MYBPH, CD300C, NSMF, DNAJC4, RHPN1, AK7, TTC19, POMK, RNF166, CCNB1IP1, OPALIN, IYD, EDNRB, ARHGDIA, RPS6KA5, ZCCHC24, KLRC2, PGM3, DNAJC30, TRIM28, YIF1A, DEFB121, SH2B1, GTPBP2, NLGN4Y, LYLDT1, SPATA31H1, ARNT2, C11orf68, KCNK6, GATD1, MT-ND1, ST6GALNAC5, OR1J2, KISS1R, TIGD3, C2orf92, ZMYND12, RSBN1L, ARFGAP1, RBP4, EEIG1, IRS2, ZNF33A, ZNF703, SCGB1C1, RHOT2, TRIM69, TSNARE1, PRPF8, LTBP3, ANKRD10, MATK, CD4, LHFPL4, SPRYD3, SCRN2, TXNRD2, MFNG, CD7, MYRIP, NKAIN2, CAMTA2, TGM4, VIT, VAMP2, DBN1, PLCD3, PLPP4, CNOT6L, CYP4F12, PSG6, NXPE1, PLD4, CCDC63, FAM229A, CDH15, FBXL16, CPSF7, KLHL17, ADPGK, SCAP, KMT5C, CLCN7, CWC15, PREB, RNH1, DCP1B, HCN2, GMEB2, ZSWIM8, PHETA1, KLHL36, FANCL, CYP4F11, ACSF2, LYPLA2, RNF207, MRC2, UPF1, PEX7, SMS, TNFRSF25, LIMD2, PDLIM2, GPA33, ZNF397, ERLIN1, SLC15A1, CNPY3, MAP3K11, TMEM37, MYLK, BSG, PHOSPHO2-KLHL23, LILRA4, RAB6B, GRK2, DPT, TMEM41A, SH3BP2, TEX26, EPHB3, TMEM17, RFLNB, ZNF211, OR1L8, HOXA2, NCLN, POTEH, ABCC9, TARM1, FCSK, NXPE2, MYO1G, RIN1, NXPH2, PSME3, ZNF783, PTGS2, ELK1, TMEM132B, UNC5C, JRKL, TLE2, ANKRD30BL, DDIT4, PHF1, CDK5RAP1, GPX4, TMUB1, AP1G2, MICAL1, STARD5, SKIC2, SPATA6L, MXD4, IFFO1, RAB6D, OTX1, PTOV1, MAP7D1, FXR2, NCR3, ALG10, BMF, SLC6A15, ARPP21, ZYG11A, XIRP2, CAPS, NOC4L, BBS12, KDELR1, TRPC7, TAGLN2, STK32B, CLASRP, IL11RA, DYRK1B, TMEM160, PACS1, FAAP100, LRRC45, CRISP1, MFGE8, ZNF260, RPS6KB2, RBM33, DVL2, RNPEPL1, ARL14EP, BPIFB3, ARL17A, DCUN1D3, ZDHHC13, PYGO2, DPP7, ZNF395, EPHB1, VWC2, YIPF7, CTNNA1, SH2D1A, SNRNP200, CACNB4, TSC22D4, AFDN, VAT1L, CACNG3, FASTK, UBAP2L, BAG3, KCTD2, THOC7, AGER, CDH7, CDK16, MBD6, SCN8A, INTU, GALNT15, TSGA10IP, PDE4A, TMCC1, SEC16A, GPSM3, SNTG2, HAUS4, ABHD14B, NACC2, BAMBI, CHRDL1, ATG9B, IQCK, PRRC2B, POLR2E, PBXIP1, RNF150, SRC, CLK2, OBSCN, SGTA, UBAC2, CASQ1, ARSA, SNX1, NUTM1, HELZ2, HNRNPA0, RALYL, PRKCSH, TMC6, SCAMP4, PURA, DUSP21, TACC1, PSD4, AVP, AHSA1, ENGASE, SPHKAP, TTC9, ANO9, ASB4, NHLRC1, SIRT6, CHST2, PRMT1, PTGFRN, NEU1, GAP43, CDIP1, PRRC2A, HGS, UPK1B, KLHL4, MRTFA

Column: 12969_2022_747_MOESM6_ESM.xlsx-CRMO_vs_IFN-Gene_Name
Caption: Supplementary Material 6
Genes (292): SLC66A2, IL3RA, DEFA4, HERC4, PGAP6, CHRNB2, PLCXD3, SEC61A2, RASL12, ZNF557, TAX1BP1, MGMT, ARMC2, ZNF92, G3BP2, SCAP, BNIP5, CANT1, ELK4, LCN2, TSPAN12, PLRG1, FXR2, TLE6, PTAFR, BMF, RAPGEF2, IL1RAP, BBS12, SH3BP2, MKRN2, TMEM41A, LOC102724560, TMPRSS11E, KLHDC7B, TIGD3, PTMS, UPK1B, ZNF524, MYBPH, DEFA1, CCSER1, INPP5K, NDRG2, GNAI2, EXTL3, CPED1, SERPINA12, TBXAS1, TTF2, ATP13A5, GNRH1, SLC39A8, SNTB1, CASS4, NACC2, CNTNAP3B, IFI27, PAFAH1B2, CCDC152, CDYL, FANCL, CTSD, TMEM191B, RUNDC3A, CIC, RXFP2, EXOSC9, ALDH6A1, PRDX4, ALDH18A1, EPHB4, CABP4, CHRDL1, CENPF, CTSG, ARPP21, NIPAL4, ELANE, FAM3D, HEATR6, SCGB1C1, DPCD, SFRP4, OTX1, B9D2, CAMKK1, RHPN1, CAMTA2, GRK2, VAPB, STK38L, PBXIP1, NDUFA10, AFM, FKBP8, CRISP1, TOP2A, CDK16, AVPR2, MNT, AVIL, RPS6KB2, SPDYE5, NIPSNAP3B, RTN1, ACSF2, LTF, CACNB4, CLCN2, MPO, ICAM3, OR1J2, MINAR2, MUC20, OTUD5, STK11IP, ZNF219, ABCB8, CDK18, DMTN, PRCP, MOXD1, ZNF316, DEF8, MINDY1, ERMAP, ANKRD55, RFX2, LENG8, STX6, NLRX1, IL1R2, DCAF4L1, CACNG6, SYT11, ISL2, MKI67, CCDC125, ZNF888, ARHGEF40, TMED6, PRR27, NSMF, DOK4, GALNT15, TAF5L, PRL, KLHL17, PRAMEF14, EPHB3, ABCC9, APPL1, GABRA6, ZFYVE16, C21orf58, PPP1R12C, LPAR2, GAA, GTPBP2, GRAMD4, ARMCX1, SHC1, RPGR, RNPEPL1, ZSWIM8, ZNF703, SLC22A1, PSENEN, MAP3K11, TREM1, CDCA3, CXorf65, ZNF260, ANPEP, OR4D1, LYPLA2, SYNM, SEC24C, MRPS7, PDLIM2, FBXO6, PLCD3, PCBP3, OTOF, HSDL2, RTN2, CTPS1, SLC25A20, ADCYAP1R1, NQO2, HPCAL4, DBN1, GSTCD, ACOX3, B3GALNT1, CALCOCO1, GEN1, PIK3R2, FTCD, ARSA, RCC1L, DCUN1D1, TLR7, RFLNB, CLSPN, OPALIN, SGK1, AQP10, SGTA, CCDC126, SKIC2, MAPK3, RUVBL2, CEP72, SLC43A2, TAF4, NEURL1B, PPM1F, SIGLEC9, ZNF639, SIRPB2, KDELR1, CD38, DEFA3, LOC105374298, GSTM2, INPPL1, SULT1C2, DHX16, CYRIA, TMEM200B, ALG10, SLC38A5, ABCB7, ADGRG3, NECTIN1, CNTNAP3, RPE, HBM, TAGLN2, RAPGEF3, ZNF865, CCDC170, CBS, CYP24A1, SCAMP4, LRRC45, UGT2B10, CPSF4L, NUSAP1, ADRA2A, ALS2, RASL11B, CENPN, GPSM3, SEMA3C, AGBL3, DUSP11, NKAP, DCP1B, CYP4B1, DEFA1B, GINS3, CDH26, PGAP1, HBQ1, AKT1S1, SPTA1, SLC44A3, DYRK1B, CREG2, WNT10B, MPZL3, IL1R1, HBZ, DTX2, KISS1R, SPRYD3, AOC3, PDK4, HIF1A, SLC45A2, SAMD14, MATK, MICU3, ENGASE, MIA2, PDE4A, MISFA, BAMBI, RPS6KA5

Column: 12969_2022_747_MOESM6_ESM.xlsx-IFN_vs_Controls-Gene_Name
Caption: Supplementary Material 6
Genes (310): NIPAL4, MIA2, NIPSNAP3B, IDH3A, CAMKK1, FDXR, DCUN1D1, CCDC170, AK2, AGBL3, TMCC1, METTL22, PARVB, PDK4, ST3GAL1, MED19, UQCC6, RHBDL1, PRC1, CD81, WDR49, H3C10, EXOSC9, AKR1C3, SLC31A1, HAX1, SERPINB10, POLR2F, SLC8A1, BPI, ZCCHC10, KCTD11, FBXO8, PID1, HSD17B10, MRPS17, MICA, ACTR3B, APOBEC3G, MINDY1, SHC1, GNAQ, IL1R1, IFI27L2, BBLN, HBQ1, ARL6IP1, HEATR5A, RFC4, MRPS12, MRFAP1L1, MBLAC2, TSPAN13, DEFA1, PLCB1, IQCN, CPPED1, SMIM15, C18orf21, HAND1, NCALD, NMT2, CRKL, KLF7, NIBAN2, MPP7, POU5F1, CEP192, PLEKHM2, MTMR12, TRIP6, PSMG1, LTF, SLFN12L, TMEM158, PPDPF, ADRA2A, KLHDC8B, MSMO1, ATP5MC2, SRPK2, CCDC126, HBM, SSTR3, FBXO39, IQGAP2, LOC105374298, MRPL43, CCR1, NKAP, RAB11B, SLC45A2, PIK3R2, MYLIP, GRAMD2B, CYSLTR2, FXYD5, LGALS3BP, CHRNE, TMEM205, HLA-DQA1, LCN2, RPS13, PPAT, CRISP3, CALCOCO1, EML3, KCTD15, MMP8, S100Z, RASL11B, CHIT1, CCDC25, ARMC2, TIMM17A, SYNM, IL2RG, SNRNP27, MATN1, NAA35, DUSP11, PDLIM5, CNTNAP3, INPP5E, CTSG, MRPL27, CCNY, SERPINI2, PLAGL1, RPL36A-HNRNPH2, AGRN, FBP1, CLHC1, GSTM2, SCO1, ATP5MC1, FKBP8, CYB5R2, NHEJ1, PEX39, NTPCR, TOX2, PTTG1, SNAPC2, COP1, CATSPER1, DRAP1, IFI27, CISD2, BCAS3, SPHK1, PEX11B, DOK4, RELL1, SIRPG, ERICH2, HLA-DRB5, MINAR2, POLR1H, PCBP3, SLC38A5, OTOF, TVP23C-CDRT4, DEFA3, ZNF683, EML2, SLC48A1, CYB561D1, FANCE, CNIH1, PTGES2, PEX16, IGFBP4, FLVCR1, PTPRN, AOC3, MOSPD3, ARMH2, NTSR1, FAM3A, DEFA1B, ALDH18A1, RAB13, NRBP2, ALKBH7, B3GALNT1, FTL, DEFA4, SETD4, NDUFA7, EGLN1, NDUFA10, S100A6, MPV17L2, FBXO2, DUSP21, RGS10, TRIM46, CYTH3, CNTNAP3B, PBXIP1, XYLT1, H2AC17, PSMG4, SYNE2, SNTB2, ATP6V1E2, ARHGEF40, CEACAM6, HIP1, SULT1A2, RSBN1, FAM153A, ELOVL4, RFX2, ELANE, DAPK1, GPSM2, VPREB3, RXFP2, ZNHIT1, PNPLA4, SMPD3, ATP6V1E1, CBX4, SNAPC5, POLE4, MPO, SYT11, PEX19, THEM6, ABHD6, CACNB3, TMCO6, CDCA8, ZNF511, CCHCR1, CLCN2, RNASE2, GNRH1, NUSAP1, HPCAL4, STK38L, OLFM4, CTPS1, DYNLT3, ANKRD55, SWSAP1, RPS6KA5, CES1, PIK3R6, CCSER1, ZNF639, RPGR, KLHDC7B, CDH26, ALS2, NCBP2, STX10, COA6, OTX1, SGK1, PLA2G7, BACE2, EVI5, IL1RAP, CYTH1, TNN, PPP1R9B, PVR, XAF1, RPEL1, GSTM1, POGK, TRERF1, HBZ, CNOT6L, PANX2, SCRN1, RAPGEF2, CRADD, SVIP, NUDT18, BATF, MOXD1, ASPHD2, PRDX4, CDCA3, AXIN1, CHN2, XRCC4, CEACAM19, TRAF3IP2, CACNG6, TMEM164, TRIM14, CAMP, ARC, CCDC125, ELOVL3, IL5RA, BCL2L12, ZNF487, SPDYE18, YDJC, RTN1, CCDC9B, HCFC1R1, CAMK1D, MTMR7

Column: 12969_2022_747_MOESM6_ESM.xlsx-IFN_vs_Other_PedRheum-Gene_Name
Caption: Supplementary Material 6
Genes (945): SLC37A3, SBK1, CCDC125, TLE3, PI3, TRPC3, DMTN, PRDX4, SDC2, TMED6, RFWD3, LILRA2, PLCXD3, S100A12, TAP1, CNEP1R1, PSENEN, TNRC6A, UNC119, TGM3, LIPT1, JAML, NATD1, IPMK, OTX1, RASSF2, NEGR1, RNASEH2B, RASGRP3, ISL2, MNAT1, NUP50, HBQ1, IARS1, GEN1, HIF1A, A2ML1, CDH26, LGALS3BP, ULK1, TNK2, IGFBP2, SPINK8, WDR48, ADGRE2, ARID5A, ADAP1, ZNF684, SPAG6, NAMPT, SIRPD, GDPD3, AR, INPP5K, DDX60, PPP1R3B, TIA1, ATG16L2, AGTRAP, BCL2, KCNA2, SUSD6, INPPL1, PECAM1, DNAAF11, GANC, BMF, AQP10, SPTA1, TMEM120A, NPIPB15, SMARCA2, SNTB1, VASP, NLRP12, CCNE1, CTPS1, PGAP6, ATP8B1, SH2B2, MICAL3, CCDC15, GJB6, MYT1, RUNDC3A, SGK1, TRIM46, TMEM184B, HOMER2, MCTP1, METTL4, LITAF, SH2D3C, TCF4, ARHGEF40, LAPTM5, IRF3, SNX22, MBOAT7, AOC3, BASP1, PLA2G15, ZNF710, NLRP10, AKR1C3, NUSAP1, RRP9, SPATA1, KLHL14, AP1S1, PDK4, CARD14, ZNHIT6, ARMH2, DHX34, GGT5, SETD4, TNFRSF9, PPP1R12C, KAT6A, MYH11, ZNF563, MAP3K3, PTCH1, GSTM5, B9D2, ECRG4, AQP9, NIFK, TMCC3, SMPDL3B, TKT, ST6GALNAC3, HEATR5A, RGS5, GCFC2, RAPGEF2, PLB1, TXNDC8, ABCB7, LILRB3, CCDC18, NCKAP1, MRPL43, ABHD12B, DHFR, DNAJC3, NLRC4, IL18RAP, ZNF316, ACO1, ADGRE3, DPH6, ZNF438, ARHGAP17, AFM, PKD2, ZNF106, ATG5, TRMO, TMC5, PDE2A, CREG2, TTF2, DSC2, SIL1, RNASEH2A, KIFC3, RAPGEFL1, SAMD14, TACR1, SELPLG, LYPD8, MRAP2, ZBTB5, SLC2A3, OTOF, SIGLEC9, CPED1, MS4A4A, DOK5, TRNP1, ELFN1, ANPEP, POLH, CD93, MICU3, SREK1IP1, RAB11FIP1, NECTIN1, TCP11L2, NME8, AK1, GK, SORL1, SRFBP1, CANT1, CCDC126, IL1R2, NINJ2, SLC16A3, ZNF333, PACRG, GSTM2, APMAP, FXR2, RSPH1, PGD, NAB1, HP, PPDPF, AGO4, FAM234A, INTS14, HSD17B4, PPA2, GIT2, ELOVL5, PIK3CD, FCGRT, KCTD15, EEPD1, COL19A1, IFI27, LSMEM1, PTPRK, MTHFD1, PCGF5, CYB561D1, HSDL2, PLRG1, NXPE2, GNAT2, TNFAIP1, CASS4, GABRA6, CRYBB3, CDH23, NRL, SHOC1, AMD1, SLC38A5, FNDC8, SCAF4, DHX16, CYRIA, EXOSC9, KIAA0825, PYGL, ZNF746, TRIM44, PAK6, IGF1R, SLC8A1, GLT1D1, MPP7, AOAH, TREM1, CCDC152, SLC24A3, ORM2, SYNCRIP, DENND5B, TMEM191B, FAM184A, RTN1, EHD1, TNFRSF8, USP16, PDLIM4, DHRS13, FCHO2, ACAD9, METTL15, MAK, KDM6B, PARP12, SEMA3C, OIP5, GNRH1, TMCC1, RTN2, HYCC2, HESX1, ELAPOR1, KISS1R, AIRIM, SLC22A1, GGA2, RPL36A-HNRNPH2, LTB4R, SERTAD4, ARG1, EMP3, F11R, MIS12, POU2AF1, CYB5R2, GRAMD4, POPDC2, SLC2A14, OAS2, FBXO2, GDF11, MAPKAP1, KLHL25, PGS1, PNMA6A, ETS2, MGAM, KREMEN1, TECPR2, PIK3CB, DGAT2, NAA25, PAFAH1B2, GSTM1, MCTP2, CDK18, ELF2, TYK2, DDX52, PHF14, KCNH7, ELK4, ADM, KNOP1, NCAPH, HCLS1, SHE, RAB35, FBXL13, RARA, RNPEPL1, TMEM130, DSP, GRB10, DNAH11, SHROOM4, DNAI7, VNN1, GRAMD1A, CCL2, COQ2, DRC12, EPDR1, CCDC181, PHYH, TESC, CATIP, GPHRA, GAS7, ZNF699, PICALM, RCC1L, AKT1S1, ADRA2A, DBN1, BRCA2, SH3PXD2B, LINGO3, CBS, GBE1, RALB, NKAP, ZNF865, NIPSNAP1, MIS18A, MRTO4, PPAT, MCM8, ATP6V0B, KDM4B, MIA2, TMIGD1, IVNS1ABP, ZDHHC18, DNAJC13, ARHGAP9, C8orf88, PRPSAP2, MX1, MAML3, USP18, ALPL, ACP3, NLRX1, LDAH, PLEKHG3, HSPBAP1, ATOH8, ITGA2B, SHC1, IQGAP1, SNX27, SETD5, NPL, RNASET2, ZNF92, AGMO, FHOD1, BIRC3, PTPN7, TMA16, ADGRE5, FBP1, CACNA1E, LARP1B, TAF4, ST3GAL4, SYCP2, RNF149, PFKFB4, USP35, NUCKS1, SLC6A6, PLK2, NRXN1, ZNF467, ORM1, SNAPC5, N4BP2L1, CCDC13, SH3KBP1, IFIT3, DRC8, FES, RPGRIP1, PIK3R2, LGALS9, MKNK1, RELL1, CYP2B6, RAB36, TBL1X, PAX5, BCL6, LOC101927375, ST3GAL2, PVR, KCNE1, ECE1, ALDH1L2, AFAP1, SKA1, NUP160, FRMD3, POLN, CPPED1, GNAI2, DAPK2, ITIH6, NR1I3, MRPS7, LAMC3, ZNF319, ANKRD46, FTCD, SLFN5, SLC43A2, LARP4, TRMT6, VPS9D1, NRXN3, DSCAML1, PBXIP1, ZKSCAN7, ABHD2, FRG2C, C22orf31, CREB5, AMFR, TIPARP, TLR7, PSMG1, CSF3R, BCL2L14, AVPR2, MTERF3, TADA1, PADI2, MAPK3, NOC3L, INPP5E, S100P, ERLIN1, SP140, ABCE1, ERGIC1, INKA2, FANCM, CCSER1, KIF1B, FOXO3, AXIN2, CFAP221, NKRF, LDHAL6A, NUMA1, SPTB, TRIM14, PCYT1A, UPF3A, FAM20A, HPCAL4, TAFA1, ZNF19, NQO2, XKR3, HIP1, MNT, HERC6, P2RX1, MOXD1, SWAP70, XAF1, CUL5, NBEAL2, SKIC2, LOC102724737, CTSD, SUPT16H, ARMCX1, CD177, PCBP3, SLC44A3, SEH1L, TNFRSF1A, EHD4, LMTK2, SNAP25, SEMA5B, ECT2L, MUC20, TSPYL2, RANBP10, CLCN6, LRG1, OR1J2, HPR, CERKL, QSOX1, FAM153A, CCNJL, LRTOMT, FARP2, IL1R1, RFX2, CEACAM19, SFT2D2, ZNF639, MAPK1, MICA, IGFBP7, SIPA1L2, SPATA6, SKA2, SMIM24, AKAP10, NARS2, CACNB4, THOC5, ZBTB24, ZNF713, BTNL8, FRMD8, IKZF3, TRIM8, RAB27B, RAB3D, SBDS, TAGLN2, DCAF4L1, TSPO, PPM1F, GDE1, LIMK2, TTLL4, NEDD4, SCG5, RILPL2, RFC4, SPACA6, NUP98, CSF2RA, CNTNAP3, AVIL, PILRA, NUDCD3, DCUN1D1, ANXA9, ATP6V1A, TNFRSF1B, ARMC2, CYP4F11, C4orf51, GNRHR, COL7A1, DIPK1A, DAAM2, HRH2, SLC11A1, SLC39A8, SULF2, C19orf38, MMP9, ALKBH4, AGPAT2, MBP, CDCA3, NARF, NFAM1, LRRFIP1, TRIP6, CEACAM3, EXTL3, KXD1, MKI67, TBXAS1, MICAL2, PDZD8, COP1, ZNF675, CHEK1, CD82, IGSF11, SH3RF2, HBZ, SLFN13, NDUFA10, TIMP2, TMPRSS11E, A3GALT2, CSGALNACT2, OPLAH, KHDRBS2, ST6GALNAC2, SLC15A2, TRPM6, XYLB, OTUD5, NIBAN3, TGFBR2, MYO1E, HMBS, PHOSPHO1, CYBC1, THEMIS2, PACSIN2, RPS6KA5, ERCC6, SLFN12L, SYNM, WDFY3, IER3, FBXO8, SEC24C, SPOPL, PNO1, ZNF835, IFNLR1, TMEM116, PON2, DEF8, CD38, ALDH18A1, DOCK5, MYL4, AGBL3, VNN2, PREX1, LPAR2, HBA1, AGK, TBC1D32, ACTR8, DYSF, MAP2K4, PHC2, ADCYAP1R1, MXD3, MAT2A, ST3GAL1, ADGRG3, OPALIN, RPS6KA1, SIRPB2, RBPJ, ANKRD40, STX6, NRG1, CPTP, CDYL, PITPNA, USP32, ANKRD36, CFP, CYTH3, ITPR1, ICAM3, CMTM2, DOK4, FAM151B, MRPL27, XPO4, ABCC9, SIGLEC1, PIK3C2B, CTSG, EIF2AK2, IRAK3, RUBCNL, ADGRA3, AMPD2, OAZ2, NIBAN1, TENT5A, DPCD, SESTD1, MTMR7, PHF21A, PLA2G4C, FURIN, SSTR3, HIPK3, INO80, ASGR2, MINDY1, MPZL3, RIPOR2, RPGR, HBA2, ADAM12, ELL, SLCO3A1, GPR161, FOXD2, ZFYVE16, ZSWIM8, RAB23, CMTM6, VEZT, ZNF524, ARHGAP26, CMC1, RILPL1, CASP10, SLC46A2, AP3B2, PTAFR, KLF7, YBX1, BAIAP2, IL1RAP, HBM, ORAI2, PLAUR, ZNF496, TMEM191C, CPQ, GCSAM, MYL6, FBXO39, SSH2, ALDH6A1, GTPBP2, MTAP, TSPAN9, TGFA, NOCT, DYDC1, MKRN2, PLIN5, CAMKK1, APOBEC3G, KLHDC7B, NECAB1, TBC1D14, CAMK1D, SLC41A1, PSTPIP1, B3GALNT1, CCDC170, ATG9A, INHBB, EPSTI1, LATS2, KIAA0232, CRHR2, CREBBP, FHL3, SRPRA, MCEE, SAV1, NSUN7, CR1, PPM1H, VPREB3, RYBP, EPHB4, WIPF1, GPR141, OAS1, NIPAL4, TMEM71, MCC, GGNBP2, PEPD, SEC61A2, HSF4, PLPP1, ITGA7, S1PR4, RAB3IP, GLI3, PBX2, SH3RF3, GRAMD2A, SYTL4, CALCOCO1, ABHD5, TMEM252, OR14A16, TBC1D8, PPP4R1, SLC1A3, MGMT, ANXA3, ACAT1, SYK, NACC2, VSTM2B, DLG1, HAL, MAP3K20, CXCR1, CACNG6, KLHL21, SERAC1, RNF24, NIPSNAP3B, CRTAM, IMPDH1, CLCN2, ANKRD36B, RNF32, INO80C, SLC49A4, GINS3, IL4R, STK38L, KCTD21, NR6A1, ABHD4, ADAM17, CORIN, CXCL16, CDK5R1, LOC105375112, SPOCD1, IL18R1, PCGF6, CXorf65, LAMP3, WEE1, SAMD4B, IFI44, GALNT14, RTN3, MAN1A2, FCGBP, DNAH17, TLR6, CHST15, ATAD2, RPA2, FANCL, AGTPBP1, PRCP, FLOT2, KCNH1, TAX1BP1, B3GNT8, USP24, ZFAND1, RXFP2, ARHGEF4, MBLAC2, SETBP1, CNTNAP3B, TSHZ3, EVA1B, C3orf62, TOPORS, ESF1, LOC102724560, APPL1, ARMC7, NPRL3, OR52N4, HEY1, OR6C70, SLC25A20, SNX25, SP4, TARBP1, ASCC2, PLAGL1, HLX, ARHGAP18, NEXN, BCORL1, CCNY, BANK1, ATP9A, FABP6, RALA, RPE, FOSL2, ANTXRL, CLRN1, SNORC, PLXNC1, RALGAPA2, GSTCD, MCEMP1, SLC16A14, TPGS2, FKBP8, IBTK, RAB5C, MALSU1, DVL2, CENPF, RAPGEF3, NHSL2, SLBP, CHPF2, TLR1, CFD, IFI44L, TNFRSF10C, PXN, GNAQ, IFRD1
